Paper: PMC13788041
Source: Rummagene, which extracts columns of genes from supplementary tables. Genes are given as human symbols even where the study used another organism, and not in the table's order.

Column: 12032_2026_3535_MOESM1_ESM.docx-6-Gene; 12032_2026_3535_MOESM1_ESM.docx-19-Gene
Genes (9): NR1H3, MEGF10, ANXA5, PPARG, TGFB1, IL10, TIMD4, GAS6, AXL

Column: 12032_2026_3535_MOESM1_ESM.docx-9-Gene
Genes (30): ADGRB1, PROS1, C1QC, STAB2, DOCK1, C1QA, TYRO3, SIGLEC10, NR1H3, SIRPA, PPARG, ANXA1, TGFB1, C1QB, CD300A, MERTK, RAC1, GULP1, SCARF1, AXL, ABCA1, ELMO1, GAS6, LRP1, CD47, IL10, ANXA5, CD24, MEGF10, TIMD4

Column: 12032_2026_3535_MOESM1_ESM.docx-12-Feature
Genes (19): IDO1, ICOS, HAVCR2, CTLA4, CD70, CD274, CD86, TNFRSF9, CD28, SIGLEC15, PDCD1, TNFRSF4, PDCD1LG2, CD80, TIGIT, CD40, BTLA, CD27, LAG3

Column: 12032_2026_3535_MOESM1_ESM.docx-14-Gene; 12032_2026_3535_MOESM1_ESM.docx-15-Gene
Genes (6): ANXA5, TIMD4, MEGF10, IL10, PPARG, NR1H3
